Paper: PMC3864772
Gene lists read by software from the paper's tables and supplementary files (Rummagene). Names were converted to human gene symbols, whatever the organism studied; row order is not kept.

Column: v1.xml-Table_2-Unnamed_0
Genes (24): ATG16L1 CETP CRP FTO G6PC2 GCKR HLA-C HLA-DQA1 HLA-DRA HLA-DRB1 HNF1A ICAM1 IL23R INS KCNQ1 LDLR LIPC LPL MTNR1B PCSK9 PTPN22 STAT4 TCF7L2 TNFSF4

Column: v1.xml-Table_3-Danish_National_Birth_Cohorts_Mothers_882_cases_958_controls
Genes (8): GCKR HLA-C HLA-DQB1 HLA-DRA IL23R KCNQ1 LDLR LPL
